Paper: PMC10260924
Gene lists read by software from the paper's tables and supplementary files (Rummagene). Names were converted to human gene symbols, whatever the organism studied; row order is not kept.

Column: 41598_2023_Article_36161.nxml--SNP
Genes (10): ASAH1, CNTN6, F11, GSR, ITGB3, OTUD7A, PROCR, RGS7, TEAD1, ZFPM2
